Paper: PMC11874664
Source: Rummagene, which extracts columns of genes from supplementary tables. Genes are given as human symbols even where the study used another organism, and not in the table's order.

Column: 13046_2025_3330_MOESM2_ESM.docx-1-Gene
Genes (7): HMGA1, HMGA2, SOX2, IGF2BP2, ALDH1A1, METTL3, CD44

Column: 13046_2025_3330_MOESM4_ESM.xlsx-Supplemental_Table3-Supplemental_Table4_List_of_differentially_expressed_candidates_shown_in_Figure_5A
Genes (98): P3H2, VNN1, WWC3, MMP3, NRCAM, HMGA1, IRAK2, ZBED2, PSG1, MAMDC2, ITGA10, IL33R, C3, DEPP1, ANGPTL4, CD82, WASF2, CCL20, TLL2, C5AR1, WNT9A, EGR1, SRGN, PLAT, CAMK2N1, ITGA11, SLC6A9, ACAT2, TSPAN1, FZD8, FLOT1, PXDN, PRDM11, MYO10, KLF5, UNC5B, SCEL, CPA4, SIRPB1, TXNRD1, CST4, UPP1, GATA3, NRG1, NPNT, SPP1, POU5F1, TRIM2, DKK1, SIGLEC15, GPC4, SNAI2, CX3CL1, HAS3, SUSD2, RAPGEF5, IL1B, HSPG2, DPYSL3, CCDC198, COL4A1, FOXD1, MTSS1, CST1, FN1, KCNJ16, MMP1, SOX2, NNMT, NT5E, IGFBP4, TINAG, MMP10, RND3, H2AC6, AOC2, EFNA1, LAMC2, CLEC4E, CSF3, ENC1, ELF3, STEAP3, ITGB3, COXFA4L3, TNF, HSPA6, CYB5R2, GUCY1A2, LIPC, EMP1, MAPKAP1, PRSS23, PRDM1, SLC7A2, PLAU, BMF, KIF12

Column: 13046_2025_3330_MOESM4_ESM.xlsx-Supplemental_Table3-Unnamed_1
Genes (99): BMF, SOX2, ZBED2, NNMT, ITGB3, PRSS23, SIRPB1, SRGN, LAMC2, CAMK2N1, CLEC4E, H2AC6, SCEL, CST1, UNC5B, EGR1, SPP1, DPYSL3, NRG1, POU5F1, CCL20, FLOT1, MAMDC2, NPNT, PSG1, STEAP3, C5AR1, SOD2, AOC2, HAS3, P3H2, TRIM2, WASF2, DEPP1, CST4, TSPAN1, PXDN, CYB5R2, WNT9A, KLF5, EMP1, CX3CL1, TXNRD1, CPA4, VNN1, ITGA11, MYO10, ELF3, UPP1, EFNA1, SLC7A2, MMP10, KCNJ16, SIGLEC15, IRAK2, PRDM11, GATA3, DKK1, LIPC, SNAI2, NRCAM, HSPG2, COXFA4L3, IGFBP4, IL1B, CCDC198, MTSS1, GUCY1A2, CD82, ACAT2, PLAU, HMGA1, IL33R, MMP1, RND3, FN1, MAPKAP1, FOXD1, FZD8, HSPA6, CSF3, COL4A1, PLAT, RAPGEF5, WWC3, TNF, TLL2, KIF12, ANGPTL4, PRDM1, GPC4, MMP3, ITGA10, NT5E, TINAG, SLC6A9, C3, SUSD2, ENC1
